Gene lists read by software from the paper's tables and supplementary files (Rummagene). Names were converted to human gene symbols, whatever the organism studied; row order is not kept.

Genes (22): ACTL6B, ALCAM, ACTB, ADA, AGER, APBB1IP, ADK, AMBRA1, ADORA2A, AIRE, ADAM17, APC, ANXA1, AP3B1, ARG1, ADRM1, AP3D1, ADAM8, ANKLE1, ACTL6A, AIF1, ABL2
Column: 41598_2025_95903_MOESM1_ESM.pdf-5-ABL1

Genes (22): CCL2, CBFB, C1GALT1C1, CCR2, CACNB4, CCDC88B, CCND3, CASP3, BTNL2, CARMIL2, CD160, CARD11, CCL19, CCR7, CAV1, CD151, CCL20, BTN2A2, CBLB, CCL5, CCR6, CCR9
Column: 41598_2025_95903_MOESM1_ESM.pdf-5-BTN1A1

Genes (22): CEACAM1, CEACAM3, CEBPB, CRIP3, CSK, CLEC4D, CLEC4G, CDH26, CDKN1A, CRTAM, CLEC4F, CLEC4E, CHRNA7, CDK6, CSF3, CGAS, CDKN2A, CRACR2A, CEACAM5, CLPTM1, CHD7, CORO1A
Column: 41598_2025_95903_MOESM1_ESM.pdf-5-CD8A

Genes (22): EFNB3, FCER1G, FCHO1, EIF2AK4, ERBB2, FANCA, FADD, EPHB4, ELF4, EPHB6, EFNB2, F2RL1, EGR3, EGR1, ENTPD7, ENPP1, EOMES, EFNB1, EPO, FAS, FANCD2, EBI3
Column: 41598_2025_95903_MOESM1_ESM.pdf-5-DUSP3

Genes (22): ICAM1, HMGB1, HSPD1, IFNA1, HAVCR2, HLX, HES1, GPR183, HMGA1, ICOSLG, HFE, GPHRA, GPR18, GSN, HSP90AA1, ICOS, GPNMB, HSPB1, IDO1, HSPH1, HSH2D, HS1BP3
Column: 41598_2025_95903_MOESM1_ESM.pdf-5-GPAM

Genes (21): IL6R, IL1A, IL4, IL2, IL6ST, IL2RG, IL6, IL20RB, IL36B, ILDR2, IL23A, IL7, IL2RA, IL1B, IL7R, IL4I1, IL21, IL4R, IL27, IL3, IL36R
Column: 41598_2025_95903_MOESM1_ESM.pdf-5-IL18R1

Genes (22): LRRC32, LAX1, MAD1L1, MAFB, LEPR, LGALS3, LY9, LIPA, LOXL3, LCP1, MALT1, LGALS1, LEP, LMO1, LGALS9, LIG4, LGALS8, MAPK3, LMBR1L, LFNG, LEF1, LCK
Column: 41598_2025_95903_MOESM1_ESM.pdf-5-LAT

Genes (22): NLRP3, NOTCH2, PAG1, PF4, NOTCH3, NKX2-3, NOTCH1, PDCD1LG2, NRARP, PCK1, PHF10, P2RX7, PATZ1, OTUD5, PAWR, NKG7, PELI1, NLRC3, PDE5A, PBRM1, NOTCH4, PAX1
Column: 41598_2025_95903_MOESM1_ESM.pdf-5-NKAP

Genes (22): RAG1, RAB27A, RBX1, RAC2, RASGRP1, PTPN22, RIPK2, RABL3, PYCARD, PTPRC, RHOA, RASAL3, RAG2, RAB29, RARA, RC3H2, PTPN6, RHOH, RIPK3, RIPOR2, RELB, RC3H1
Column: 41598_2025_95903_MOESM1_ESM.pdf-5-PTPN2

Genes (21): SMARCA2, SLC7A1, SMARCC2, SMARCB1, SLAMF7, SLAMF6, SLAMF9, SLC46A2, SMAD3, SMAD7, SMARCD3, SLA2, SLC4A1, SLC4A2, SMARCA4, SLC11A1, SLAMF1, SMARCD1, SMARCD2, SMARCC1, SMARCE1
Column: 41598_2025_95903_MOESM1_ESM.pdf-5-SKAP1

Genes (22): TMEM98, TNFSF8, TNFRSF4, TGFBR2, TNFRSF21, TNFRSF14, TNFSF11, TNFRSF13C, TIGIT, TNFSF14, TNFRSF1B, TMEM131L, THEMIS, TNFSF13B, TIPE2, TNFSF18, TFRC, TNFSF4, THY1, TGFB1, TNF, TNFRSF9
Column: 41598_2025_95903_MOESM1_ESM.pdf-5-TESPA1

Genes (22): ZEB1, WNT10B, ZBTB1, ZC3H12A, VSIR, WNT1, ZBTB32, VTCN1, ZC3H8, WNT4, XRCC4, WAS, WASHC1, XCL1, WDFY4, ZBTB16, ZC3H12D, ZAP70, XBP1, ZBTB7B, ZFP36L1, WWP1
Column: 41598_2025_95903_MOESM1_ESM.pdf-5-VSIG4

Genes (25): BCL3, BLM, BRAF, BID, BCL2, BATF, ARID2, ASCL2, BAX, BMP4, ARID1B, BAD, ATF2, BMI1, B2M, AZI2, BCL11A, ATG5, BTLA, BCL6, ATP7A, BCL11B, ARMC5, BRD7, BCL10
Column: 41598_2025_95903_MOESM1_ESM.pdf-6-ARID1A

Genes (25): CD276, CD40LG, CD274, CD247, CD48, CD3E, CD55, CD6, CD28, CD3D, CD47, CD81, CD44, CD37, CD80, CD27, CD3G, CD86, CD74, CD4, CD46, CD300A, CD5, CD84, CD83
Column: 41598_2025_95903_MOESM1_ESM.pdf-6-CD24

Genes (25): DUSP10, DDOST, DOCK2, CUL4A, DCAF12, DUSP22, CXCL12, CYP26B1, DLG5, DLG1, DNAJA3, DICER1, DTX1, DHPS, CXADR, CTSG, DPP4, CYLD, DAPL1, DLL4, CXCR4, DROSHA, CTPS1, CTSL, DOCK8
Column: 41598_2025_95903_MOESM1_ESM.pdf-6-CTNNB1

Genes (24): FKBP1A, FOSL2, FOXP3, FOXJ1, GIMAP5, FYB1, GLMN, FZD7, FLOT2, FOXN1, FZD8, GBA1, FZD5, GADD45G, FOXP1, GNRH1, GATA3, GJA1, FLT3, GIMAP1, FYN, GLI3, FKBP1B, FUT7
Column: 41598_2025_95903_MOESM1_ESM.pdf-6-FGL2

Genes (24): IFNA7, IFNG, IGFBP2, IFNA2, IFNA16, IL18, IL12B, IHH, IFNAR1, IKZF3, IFNA6, IFNA4, IKZF1, IL12RB1, IFNE, IGF1, IFNB1, IL13, IFNAR2, IFNK, IGF2, IL15, IL12A, IFNA5
Column: 41598_2025_95903_MOESM1_ESM.pdf-6-IFNA14

Genes (25): JAK3, ITGAM, ITGAV, JAK2, KAT2A, KDELR1, JAG2, KIT, LAPTM5, KMT2A, IRF4, ITGAL, KLHL25, ITPKB, JAML, KAT7, LAG3, ITGB2, IRGM, JMJD6, ITGAD, KAT5, ITK, ITGAX, ITCH
Column: 41598_2025_95903_MOESM1_ESM.pdf-6-IRF1

Genes (23): MPZL2, MR1, NCK2, MEN1, NCK1, MSN, MINK1, MYH9, MTOR, NCAPH2, NDFIP1, NFKBIZ, NEDD4, NHEJ1, MYB, NCOR1, MYC, NFATC3, NCKAP1L, MSH2, METTL3, NFKBID, NCSTN
Column: 41598_2025_95903_MOESM1_ESM.pdf-6-MDK

Genes (25): PPP3CB, PSEN1, PLA2G2D, PRR7, PRDX2, PRKCQ, PRDM1, PSEN2, PRELID1, PSAP, PSMB10, PRNP, PLA2G5, PLA2G2A, PLA2G2F, PLA2G2E, PTEN, PRKAR1A, PPP3CA, PTGER4, PSMB11, PRKDC, PNP, PRKCZ, PREX1
Column: 41598_2025_95903_MOESM1_ESM.pdf-6-PKNOX1

Genes (25): RUNX1, RUNX3, SIRPA, SDC4, RSAD2, SELENOK, SH2B3, SH3RF1, SART1, SHH, SASH3, SIRPD, RUNX2, SCRIB, SHC1, SCGB1A1, SHB, RPL22, SEMA4A, SATB1, SH2D2A, RPS3, RPS6, SIT1, SFTPD
Column: 41598_2025_95903_MOESM1_ESM.pdf-6-RORC

Genes (25): SPI1, STAT3, STX11, TBX21, SOS2, SRF, TCIRG1, SOCS6, TCF7, SPN, SOS1, TARM1, STAT5A, SOX4, STOML2, TCF3, SP3, SOX12, SPTA1, STAT4, STK11, STAT6, STAT5B, SOX13, SYK
Column: 41598_2025_95903_MOESM1_ESM.pdf-6-SOCS5

Genes (18): VAV1, TSPAN32, TREML2, TXK, TREX1, TRAF3IP2, TP53, TSC2, TYK2, TWSG1, TSC1, NCOR2, TRAF6, TRAT1, VNN1, TRB, VCAM1, USP44
Column: 41598_2025_95903_MOESM1_ESM.pdf-6-TOX

Paper: PMC12214745
